Source: Rummagene, which extracts columns of genes from supplementary tables. Genes are given as human symbols even where the study used another organism, and not in the table's order.

Genes (268): PWWP3A, CLEC4G, SBK1, INSM2, STRN4, OGFOD1, DBF4B, PIF1, DUSP8, GRP, NECAB3, EPS8L1, FXYD7, CPEB1, GRIK1, CSTF2T, CCDC32, EXOSC6, PNMA1, RAB3D, EIF2AK4, FAM171A2, CBX8, SEMA6B, HAPSTR1, FLYWCH1, TTI1, AFG3L2, CA10, SLX9, KLK10, ATP1A3, WIF1, DLEU7, HCCS, TTC9B, RASL11A, PHLDB3, NRIP1, ZNF134, FBXO31, DCC, JSRP1, TP53RK, ZSCAN18, NAP1L2, ALG1, SLC5A3, RHBDL1, ZC3H7B, RAB22A, GRIK4, JPH3, SLC25A23, DACT3, DUOX2, SLC43A2, MINK1, CLSTN3, KCNC2, ATRX, BEAN1, IGLON5, MMP24, FZR1, HRH3, DEDD2, CWF19L1, AASDHPPT, DPAGT1, BRAP, SMARCA4, UBL4A, MYO5B, FLT3, VAC14, NNAT, NF1, HCN4, HAP1, LGMN, SULT1A2, WNT3, TRIB3, TBC1D22A, PRRT2, RTL9, CYP24A1, TADA2A, HK1, RAC3, CA11, YJEFN3, CACNA1H, CTSA, SLC6A4, PTHLH, RYR1, STOML1, NCR3LG1, CCDC87, RASGRP2, GRK3, C1GALT1C1, CLEC16A, USP2, NECAP1, ZNF512B, GRIA3, TRAPPC6B, MARCHF9, ASB7, CCNE1, GATD1, TMC2, PCNT, CDH13, CA4, WIZ, LRRC36, PGAM5, CDK17, TMEM74B, RSPO4, ADSL, CA7, LIN52, ESYT1, GCHFR, SYNGR3, TOM1L1, CCDC177, PLBD2, TM9SF2, SLC38A1, HNRNPL, CST6, P2RX5, GRM5, SUDS3, IDH3A, DCAF12L2, FKBP4, TBC1D24, ARVCF, NOMO1, POU6F1, STK32C, CYP26A1, ADNP, DPYSL4, RNFT2, HAPLN4, BORCS5, DDX24, ZNF682, DYRK1B, PSMD12, AP3D1, FTSJ1, NEDD4L, TM7SF3, ANKRD24, C20orf203, LCN15, ZC3H7A, CDYL2, SLC38A8, KCNG2, SC5D, ABCG4, VPS35, TUBA1B, SNRPN, SNPH, ZNF416, BRSK2, TM9SF3, FBXL20, CD27, ALOXE3, LONP1, HDX, KCNN1, GNG7, ZNHIT2, NPHS1, UROS, AP1S2, ATP23, ZWINT, GPR176, FLOT2, ASMTL, TBC1D16, QTGAL, TIGD3, SUPT16H, RBFA, PPM1H, PRC1, POLR2E, MPZL3, L3MBTL1, TK1, DOC2A, MARK2, SEPTIN6, FLRT2, ANKLE2, VWA8, MZT1, ASXL3, C10orf95, NAA20, HDIP1, NLGN4Y, MESP1, ARIH1, SCO1, RAB12, CCDC120, INHBC, USP12, PDZD7, PARP2, SLC9A5, BCR, G6PD, CDH8, PRMT7, CIAPIN1, ZNF208, EIF4G2, GGA3, SYT7, SPATA2L, VPS39, CARM1, XKR7, RANGRF, ARFIP2, MAPK1, SYT13, WARS1, NEXMIF, PARN, ADCY9, UBQLN2, CAMTA2, BICDL1, TBC1D3L, ZNF66, BTBD1, GPI, TLK2, CD82, RPAP1, UTP4, PITPNM3, TBC1D30, TP53AIP1, TMLHE, RALGPS1, GCH1, FGF13, LIN7A, AP4S1
Column: elife-70779-fig8-data2.xlsx-Raw_enrichment_results-Unnamed_608
Caption: of the adjusted p-value of each term. See also Figure 8—source data 1 and **Figure 8—source data 2**  Enrichment results of the genes in the consensus module (colored ‘turquoise’)

Genes (278): WDR25, CCDC183, SORL1, SULT1A2, SFXN3, ZIK1, TSHZ3, PFAS, C2CD2L, GRP, CDH22, ZNF554, RNASEH2B, GRIP1, TBC1D16, PCBP3, NAALAD2, SPIN3, C19orf73, GLCE, TEF, BUB1B, NTRK3, IRGQ, MAGEE1, GALNT18, EIF2AK4, PTPRA, PLPPR2, ORC6, DAGLA, SCYL1, CHGA, FKRP, ADPRM, DCAF12L2, STRN4, CRB3, FUT1, LRRC37B, NDEL1, RRN3, TSPAN18, FBXL16, RPS6KA6, SYNDIG1L, CHIC1, FOXJ2, FBXO27, CDH7, JPH3, KRTAP5-1, ZNF181, SPTBN2, MFSD12, METTL1, FLT3, TPSB2, RMI2, KLF5, TP53AIP1, UPK1A, RBP4, SMARCA1, GUCY1A2, ZNF551, TMEM74B, AARS1, PPP1R12C, LDOC1, CENPN, SLC2A14, NPIPA7, TMTC1, TBCEL, MAPRE2, TAFA5, PRPH, PRR36, SNPH, CCNP, CHAF1B, GALC, SLIT1, TMEM25, PORCN, PSMC4, ATP6V0C, MAPK3, NUP93, MPHOSPH8, AP1M1, WIF1, SEZ6L, LRRC36, CILP2, MAP4K2, HRK, SYAP1, SLC4A8, MEIOC, DNMT3B, CABLES2, GRIK5, WDHD1, LPIN2, KLHDC4, KLHL33, CDIP1, RASL11A, BEAN1, MBTPS1, DBNDD1, BMAL2, VAMP1, RAB2B, APAF1, ZNF711, VAPB, USP25, NOMO1, NF1, SPRY3, CBARP, SULF2, FAM90A1, HNRNPL, ITFG2, BRMS1L, SLC25A17, KCNJ11, ARSG, DRICH1, RAD51, C2CD4C, GSK3A, ZNF106, SMPD3, HECTD4, TIMM10B, ASMT, ADAM12, MSL3, EFTUD2, GAL3ST3, THY1, SGSH, MTUS2, PWWP2B, RCOR2, C17orf107, ATP2A3, PKMYT1, ATF7IP2, CAPN1, YJEFN3, BBS4, MBD1, TM2D3, TIMP2, MOCS3, SLC68A1, CYB561, SLC35C1, NPTN, ZFP3, AP3B2, SEZ6L2, APC2, HIF1AN, CEND1, SHD, TOX2, KIRREL2, SIPA1L3, INHBE, SPRING1, FAM161B, SOCS7, SULT1A1, TM9SF4, APPBP2, YIPF2, ELAVL3, PIP4P1, RILP, CBLN4, PHLPP2, CMTM1, SRRM4, IKBKG, TM6SF1, DNAJA4, IL17RA, ZNF91, CREBL2, PPP4R4, LINGO3, CRNKL1, VPS33B, ADNP2, ZNF493, UBE2D1, CTXN2, MOB2, XIAP, AKAP11, HSD11B2, ZNF280B, NETO2, GNG7, NECAB2, ZNF544, WDR45, OSBPL8, DPY19L2, CCDC188, NPEPPS, RSL1D1, KIAA0753, RHOXF1, POLR2C, RNF26, SPIRE2, AKAP6, TIAM1, GGT7, FBXO33, FKBP1A, MBD2, RRAD, PPFIA2, SPAG4, RNF41, RHOV, PTPRT, TENM1, SNURF, DPH1, TTI1, FANCA, MTCL1, SLC16A7, RPRML, ZNF430, DHRS13, PAK3, METTL22, CEP76, SLC25A41, PCCA, ISLR2, MTFMT, MESP2, PRPS1, ZNF385C, RAB35, SRXN1, GARNL3, SAMD10, DKK1, ZNF649, TACR2, GALR2, COX11, DUS1L, NEUROD2, NIP7, ANKLE2, MAST3, SLC8A3, TIPE1, PKD1, STK32C, STS, AMIGO2, G6PD, ARHGAP32
Column: elife-70779-fig8-data2.xlsx-Raw_enrichment_results-Unnamed_609
Caption: of the adjusted p-value of each term. See also Figure 8—source data 1 and **Figure 8—source data 2**  Enrichment results of the genes in the consensus module (colored ‘turquoise’)

Genes (274): SLC2A11, SYP, ARHGDIG, FAM241B, PIP4P1, LRFN5, ARCN1, STK35, MYH10, ZNF821, IFITM10, ATP23, RTTN, VPS18, KLHL42, BBC3, OCRL, ZFY, DBF4B, GNAZ, TECTA, MMD, HSDL1, PRPSAP1, MOAP1, CRY2, ZNF615, ITFG1, CFAP61, LZTS3, SCN8A, PPP2R5B, FBXO27, FLT3, HOMER2, ZNF48, FXYD7, ACTR1A, SLC26A11, PDXDC1, KICS2, GSS, ZFP90, SLC2A3, MESP1, UBE2G1, PPFIA3, SLC39A6, TMEM121B, ZNF213, SCRT2, PIANP, ABCC8, BEGAIN, FASN, SGSM2, TCEA2, FRAT1, TRPC5, ZNF154, RBM12, BCAS3, C2CD4C, SNAPC2, CAMTA2, MARS1, SEC23A, LRFN3, ZNF714, TRMT2B, USP2, CDKN1B, TMEM186, CAPRIN2, KCNN4, TUNAR, APLP2, ENDOV, ZNF574, MAGEC3, PGK1, KCNG1, SIRT4, RBBP7, AKAIN1, ARL2BP, CYP1A1, KCNH4, ANKRD52, FAM90A1, NRIP2, ZXDB, ADAM21, INSM2, TIGD3, TMEM255A, SHROOM2, PWWP2B, KATNB1, SNPH, CRABP1, HLF, UBASH3B, PRPS2, SLC9A5, CDT1, HDX, SYT1, SULT1A1, RELCH, NPAS1, DKC1, PDPK1, SHC2, RAB3A, DISP2, GABRB3, GNG13, SLC25A14, NMT1, ZSCAN22, KCNH6, KCTD13, RPH3A, FEN1, ZNF681, FBXO34, EBP, NUP88, UBE2I, NPIPA9, NALCN, SNX32, YEATS4, LTBP2, ZNF556, ASPHD2, PTPRS, GSPT1, PGAP3, PSPC1, SF3B2, RBFOX3, HCN4, KPNB1, HDIP1, SNN, ANKS1B, MPHOSPH8, CASKIN1, SLC25A22, LOC122526780, ZNF653, GNG7, METTL22, PMEPA1, SEZ6, SSTR2, PRDM10, ST3GAL2, NCAM2, COQ6, RNFT2, HLCS, CTU2, RTN4RL1, TAFA2, INTS6, DNMT3B, ALKBH8, SLC7A1, NTS, OTUB1, SULF2, PIP5K1C, MAPK8IP1, CMTM4, CIC, BRSK1, PAK3, SLC38A8, TTC8, ZNF215, CILP2, SLC35G1, ATP6V0D1, TOP6BL, ZWINT, ZNF546, TP53I11, CMTM1, M6PR, DOC2B, TULP2, FBXW8, CIT, INSYN2A, EPS15L1, TUBB4A, EPOP, NECAB2, INPP5A, RANGRF, SV2B, GNAS, SPINT2, TIMM29, RHOT1, HUNK, KIRREL2, B4GALT5, CSNK2A3, PLD3, PDCD7, KCNMB4, LRFN1, FKBP1A, SEH1L, REXO1, NR2E3, TBC1D25, GID8, DCC, RAB27B, FGF14, KAZALD1, CSDC2, DCAF12L2, PDZD7, TDRD12, ABCC1, RABL6, PCNT, CRB3, TOX4, NECAB3, SPATS2, GDPGP1, SPIRE2, GRIK4, SACK1D, ENOX1, LRRC57, CD276, FSD1, TFAM, TCF25, HINFP, UCHL3, NOB1, ATRX, ZNF93, FITM2, ELAVL3, DUT, ALG12, EIF3C, ELAC2, GCHFR, TMEM106C, DNAJB7, STXBP1, DUSP8, ZNF530, EFNA2, ZNF219, ZNF554, SMARCA1, CHORDC1, RALBP1, TVP23A, RTN4R, HSD11B2, TOX2
Column: elife-70779-fig8-data2.xlsx-Raw_enrichment_results-Unnamed_610
Caption: of the adjusted p-value of each term. See also Figure 8—source data 1 and **Figure 8—source data 2**  Enrichment results of the genes in the consensus module (colored ‘turquoise’)

Genes (276): HAUS2, SERP2, GABRA5, USP7, GATC, SLC35F4, ATP6V0A1, C11orf68, DGKE, ZNF219, ZNF689, UBE2O, MYRFL, CIAPIN1, PPP2R1A, ACYP1, BAIAP3, CACNA1H, ZFP64, USB1, BBC3, RPAIN, CCDC106, LHB, GIT1, MMP24OS, SH2D3C, CDT1, TIGD7, SPTBN4, OCRL, UBR7, CPLX3, PWWP3A, TLL2, SLC9A5, XPOT, PTHLH, LMO7, CA7, INCENP, KRTAP5-1, ELMOD1, EXOSC6, PHYHIPL, CALM1, THY1, NUDT4, CARMIL2, ZNF66, COL13A1, PHF20, ZNF74, INSYN1, DLK1, PTPRR, PTPRE, LIN7A, AJM1, TXNDC11, KCNH3, VSTM2B, PACS1, CTSD, CATSPERG, FOXJ2, TOP1, TBKBP1, BOLA2, KCNB1, ST8SIA2, ARHGAP28, MMD, SLC38A8, TMEM35A, CHAC1, WDR7, MEAK7, PSMD7, REM2, RRN3, SPNS2, RHNO1, USP47, CBFA2T3, MBD2, VSTM5, CHRNA3, SFXN3, SLC17A7, PDE4C, CCDC47, SPATA2, TJP3, BTBD1, TRAPPC2, STIP1, PHKB, ZNF671, CACNA1F, M6PR, COG1, CTXN1, MED31, MSL3, KICS2, RPS6KA6, GPATCH1, NECAB3, TEX30, PGRMC1, FIGNL2, BTRC, RIC3, HRK, TCF25, INSM1, KIF5A, SLITRK4, BRCC3, CS, HDX, SCML2, MESP2, TBCEL, TNFSF9, TINCR, CDH3, PGAP6, GDAP1L1, RALGAPA1, ADAM11, METTL2A, APP, DENND5B, PSPC1, SLC25A14, SFXN2, RRP12, MAP1LC3A, OPCML, MN1, DEDD2, C14orf132, VPS53, SLC16A7, VAPA, CHRNA4, KCNC1, SUPT16H, RCVRN, BICDL1, TTC3, MLST8, GNAS, SLC7A1, PRDM11, COL2A1, DMKN, SC5D, IL34, FLYWCH1, CCDC32, ARHGAP36, AR, KNSTRN, TNFRSF11A, HEXIM1, C1GALT1C1, TTC9, CD276, FGF14, ZNF584, BCR, GABARAPL1, ECSIT, SIRPA, ZNF780B, MNT, NPTX1, BLTP3B, TUBB4A, MBTPS1, LRFN3, CDCA5, SCYL1, RMI2, FAM234B, ZFP3, COX10, APLP2, NETO1, UBE2D1, PIP4K2B, UBL3, SMARCA4, MAST1, TIMM50, CCNDBP1, PPM1H, MADCAM1, LRFN1, APC2, ZNF57, MOCOS, SYNE4, ZNF134, PTMS, DGKZ, EDN3, SGSM2, NETO2, CRTAM, PEX26, PMM2, ZNF711, RANGAP1, HACD3, SIRPB1, NDEL1, SLC35E1, TUBB3, MOV10L1, PCSK1N, FANCM, SMARCA1, SHISA9, UBOX5, UBXN6, ADGRA1, OPRL1, DDRGK1, INPP5A, LIN52, TRAPPC6B, RAB39B, FGF9, PBX4, DDX6, ATP7B, DOC2A, PARD6A, KLF16, FAM110A, SENP8, ABCG4, KPTN, ZCCHC12, IL17RA, ZNF493, CBX8, DTX1, EIF3C, SHC2, RHOV, MSL1, SLC35A2, CSNK1D, RHBDL3, AP2A2, TESC, RNMT, MAPK8IP1, CABIN1, SYT12, MIS18A, ZNF180, NOMO3, LRRC36, KCNK15, DIRAS1, UNC45A, MEGF8, C17orf75, COPS2, DESI1
Column: elife-70779-fig8-data2.xlsx-Raw_enrichment_results-Unnamed_611
Caption: of the adjusted p-value of each term. See also Figure 8—source data 1 and **Figure 8—source data 2**  Enrichment results of the genes in the consensus module (colored ‘turquoise’)

Genes (272): PFKM, PIP4K2C, GGN, ADAMTS8, POLRMT, ZNF208, AFF2, MAP2K1, RSPO4, GABARAPL1, HDX, GSG1, URB1, MYBBP1A, ZNF551, INTS5, CAMSAP3, PVR, KLC2, MC1R, ACTR6, SLC6A15, PCDH19, CDH7, UNKL, JHY, ZNF519, ST8SIA3, ZNF534, GRIK4, ERICH6B, CABP1, SYNDIG1L, GDE1, BMERB1, PITPNB, THOP1, ZNF441, GAS7, ZNF93, ACVR1B, LMO1, PIM2, UBASH3B, VPS26B, NUMBL, GSKIP, ZC3H7A, GLG1, USP2, HCN2, LONP2, C17orf100, TFAM, PSMD11, FAABTP, TM9SF3, AMN1, EXOSC1, SP6, KAZALD1, SYNE4, UPK2, TPSB2, ENTREP2, CNFN, PJA1, FAM90A1, PANX1, LIN7B, TECTA, FASTKD5, CCDC91, FBXW8, KATNAL1, GNS, ADAMTS5, AARS1, CALR, SIRT4, CPNE7, RIMS4, SACS, TLCD3B, RCCD1, GRK2, DDX3Y, AS3MT, ADGRA1, FBXO33, MATK, B4GALT5, HSD11B2, MEIS3, ALKBH6, KIAA0753, MYCBP2, TIPE1, RAPGEFL1, RTL1, SGSM1, ST6GALNAC6, SERGEF, BCAS4, FAM174B, ITFG1, SYT13, TMEM62, SULT1A4, RBM23, PROSER3, DPY19L2, MDGA2, SLC25A14, CSNK1G2, TMEM121B, GGT7, CHRM4, UPB1, PPP1R3F, SCN4A, DYRK1A, MMP15, CHP1, SLC35F2, IFT38, NFE2L1, EFTUD2, GPR162, DEF8, PARD6A, VPS51, LSM14B, ZNF407, SELENOV, TLK2, DKK3, MCOLN1, ELAVL1, EDN3, ZNF181, SLC35A2, MIP, ZSCAN29, FBXO21, MBTPS1, ZNF714, GEMIN4, RAB39B, DENND6B, MRLN, PRMT1, RAB37, ULK3, CYGB, CBFA2T3, SSBP4, AIFM2, EFNB2, PI4KA, SREBF2, SRSF6, RAP1GAP2, NAPB, OTUB2, PTPRM, RETREG3, CTSD, IFITM10, CBX4, TTC7B, GDPGP1, AP1S2, BOLA2, HS3ST3B1, FRMPD4, CDKL5, ARMCX1, DPCD, TM6SF1, MAP1LC3A, MYH10, ASIC1, POLR2C, ARIH1, SNN, ESRRB, RPUSD2, EBF3, TLE5, DLGAP4, CORO6, AKAP1, HAPSTR1, ZNF526, HEXIM2, SPC24, USP10, TUBA8, EPN1, SNX32, STK26, FHOD3, PDYN, FBXW5, GFOD2, FOXK2, VPS18, SIRPA, CYP24A1, RPTOR, MUC6, KCNQ2, CES4A, KCNMB4, CALB2, TIMM50, ARMH4, NAPG, ZNF132, NTN4, KCNK15, ZNF610, XPOT, APC2, UBE2L5, PLK5, LASP1, CDK5R1, STOML1, ZNF780A, KCNK4, TSPAN9, PPM1H, PRR4, KREMEN2, DGKZ, BRMS1L, EIF1AD, GALK2, NOG, ZC3H7B, PGP, PITPNM3, TANGO6, PHLDA2, MED26, PIGQ, LOC102724594, RASGRF1, ZNF711, NAPA, C19orf12, MAP3K9, KNDC1, ALG11, BAIAP2, ZNF77, BAHD1, SPAG4, GRIA3, RAB27B, MRTFB, SUPT16H, SKA3, ZNF814, TMSB4Y, STEEP1, TEX30, DNAAF9, SAFB, CFAP119
Column: elife-70779-fig8-data2.xlsx-Raw_enrichment_results-Unnamed_612
Caption: of the adjusted p-value of each term. See also Figure 8—source data 1 and **Figure 8—source data 2**  Enrichment results of the genes in the consensus module (colored ‘turquoise’)

Genes (277): SLC9A5, NPHS1, ATP6V0D1, RAB40C, TOLLIP, BTBD2, SNAP29, CLIP3, GPC3, XBP1, ELL, SCO1, MYADML2, ADNP, TESC, HPRT1, CHAC1, SPPL3, TSHZ3, PHYHIPL, CST6, SCEL, L3MBTL1, REXO1, GRK3, TAMALIN, EFNB2, NALF1, BCAS4, TCERG1L, DDX10, ESCO1, ZNF324B, ZNF711, EGLN2, HRH3, KITLG, SS18L1, PGAP3, FBXL19, ELAVL3, ARMCX3, RGS6, CHRM4, N4BP1, PTPRR, PRPS2, ZNF493, PPP6R2, CATSPERZ, SLC35C1, NFE2L1, CNNM2, HSD11B1L, NDRG3, GNS, CRTAM, ULK3, KNDC1, MAPK3, NALF2, GAS7, STK26, DIAPH2, TEF, GPR83, LRRC20, ZNF667, TUBG1, SLC37A4, ZNF69, PDHA1, HSDL1, ASB8, SC5D, RNPS1, DUS1L, GFOD2, ZNF28, CYP1A1, CELF5, JMJD6, LRRC28, DPY19L2, C11orf68, CFAP20, CAMKK1, LBHD1, BTRC, LRRC37A3, RNF152, ANO4, FAM219B, DOK5, BAIAP3, FADS6, RAD51, SELENOV, ZNRF1, LDHC, SMARCD1, REXO5, AAGAB, ZNF286A, PDXDC1, YWHAB, TMEM74B, CLCN7, PLK5, RPS6KA5, ZSCAN1, LTBP2, ABCC1, HCN4, PLXDC1, RYR1, TMC2, MANSC1, TOMM40, THY1, SLX4, HUNK, UTP14C, CLTCL1, TRIM66, SYNJ1, DDX24, WDR7, TLE5, LOC122526780, TXNDC11, P2RX5, FGF9, CPAP, ZNF91, HAS3, NPIPB12, GSS, CNIH2, HSP90AA1, ALKBH6, NOS1, CD99L2, NMT1, ZNF780A, ST3GAL2, NACC1, THYN1, TFF3, NSMCE3, RAB40B, RAB12, PHLDA2, ARK2C, MYADM, CCNE1, NPIPA9, HS6ST2, CCDC6, PRMT8, ZFR2, KIAA0753, PLPPR3, HSPH1, TNFRSF13C, WIPF2, SSTR1, OPCML, VRK1, FGF8, ZSCAN2, GNAL, PIP5KL1, GABPB1, ZNF30, SCML2, KATNB1, FGF22, ASPHD2, UBE2Z, ZSWIM9, CPT1C, P3H3, LRFN5, EPX, RTF1, XPOT, THAP11, ARHGEF25, PHKB, MAN1B1, TMEM35A, EIF2S3B, GLOD4, ZNF671, RAB2B, CYB561, SULT1A4, KIAA0513, ALOX15, TUBGCP4, CDH24, DLG4, DLGAP4, SIAH3, TINCR, GLS2, DACT1, RSL1D1, CD226, ATRN, SPATA2L, CABP1, TUBB3, CDK5R1, GABARAPL1, CCDC32, CRHR1, BMAL1, CTSD, LZTS3, TRHDE, DCAF12L2, PEX26, STK35, CARS1, GRIN2B, MMS19, RNF113A, PDYN, TMEM38A, PYGB, HSPA8, AMDHD1, TMSB4Y, GRIN2A, SGSH, REPS2, AMBRA1, IRF2BPL, USP27X, TMTC1, CLEC4G, CAMSAP3, BICD1, CPNE7, TBC1D30, UBE2L5, OTUD5, PHLPP2, DNAAF2, SLC8A2, ANKRD34C, NCAM2, SLIT1, ZNF682, PRC1, TUBGCP2, GSK3A, TTC9B, PKMYT1, STMN3, ZNF556, DGKE, SEPTIN6, ADAMTS10, RIMS4, TMLHE, PHLDB3, GALR1, C19orf73, ASIC2, PRMT5, SLC6A4, ANKRD13D, ZNHIT2, KLF16
Column: elife-70779-fig8-data2.xlsx-Raw_enrichment_results-Unnamed_613
Caption: of the adjusted p-value of each term. See also Figure 8—source data 1 and **Figure 8—source data 2**  Enrichment results of the genes in the consensus module (colored ‘turquoise’)

Genes (271): SEPTIN5, CIPC, CARMIL2, OBI1, FRAT1, TNFRSF11A, FANCM, MFSD12, GLRA2, BTBD10, CERS3, MAZ, FAHD1, RAC3, NR4A1, CBLN4, ATF7IP2, TIMM8A, NXPH3, PHLDA2, MAP3K10, OTUD7A, MPPE1, CIC, ITPKA, NHS, FKBP1A, INA, MFSD11, ACOT8, HS6ST2, GLTPD2, WDR4, FAABTP, GABRQ, ARMCX2, LOC122526780, ACE, SAFB, LRRN4CL, GPR68, HYOU1, ADAD2, ZNF821, GNS, CKAP2, ZNF213, SLC25A25, B4GAT1, C11orf87, SH3KBP1, PPP1CA, TTC19, SESN3, B9D2, FBXO33, ESRRA, VPS33B, CAPN12, ADNP, KCTD2, AZU1, MIS18A, EDC4, TMSB15A, TP53BP1, MANSC1, LRRC36, KLHDC2, AREL1, DESI1, WIF1, NOMO3, NPTN, CCDC6, ZNF208, UBE2Z, ADISSP, DNM1L, ELK3, TMEM132E, ZFP28, TRMT2B, ZSCAN18, MRM3, RAB40B, GNB3, PRKCG, FBXO21, IFNAR1, GAL3ST3, KCNG2, RPP25, HAP1, CACNB1, CARS1, CPAP, PPP4R4, HPRT1, ZSCAN1, MLLT1, ZNF668, TMC2, USB1, STIM1, CTCF, SLC26A11, GRIK4, LIG4, TUBG2, UNKL, DPCD, DDRGK1, SPOCK2, MN1, MMP24, ATP8A2, KCNN4, CHTF8, CAMKK2, GNPTAB, B3GLCT, BMERB1, GCHFR, HRH3, TMEM255A, MOCS3, ATG13, DCAF4, GINS3, NPM3, SEZ6L, SUCLA2, BCL11B, SPTY2D1, TUBA8, ST8SIA3, ZNF382, NAPA, PALM, ST8SIA5, ANKRD27, CBLN1, GSPT2, ATP2A3, KREMEN1, CAPN1, CCNP, RALBP1, ZNF592, FANCA, WIPF2, SLC7A8, VPS26B, GSE1, NOP56, ZNF365, ZNF48, C15orf61, RHBDL1, ANKRD2, DBNDD1, PABIR2, PPFIA3, SMARCA1, CALY, GID8, RMC1, EIF2S3B, MED31, KANSL2, UNC119B, KSR2, JSRP1, FXYD7, CSNK1G2, ZNF324, FAM219B, ADAMTS10, SEPTIN3, DAAM1, TOX4, CDKL5, ATCAY, MAPT, PRR36, CAMKK1, N4BP1, PPP1R3E, PARP11, OCEL1, ATP2B1, NLGN4Y, NF1, GPC3, ZNF675, CHP1, MMP24OS, TUBGCP2, P2RX6, ZNF626, PPP2R2D, BRSK2, CLIP3, NDRG3, RPUSD2, C1GALT1C1, CRY2, IER2, NRIP3, ADPRM, CACNG5, PSMC4, ACBD4, TRAP1, SAMD10, KICS2, DSN1, TBCD, TOMM34, CAPRIN2, PTGES3, ZFP1, GLB1L3, ECSIT, REX1BD, GSPT1, KIRREL2, AMBRA1, GRIN1, GDAP1L1, CLPTM1, ZNF839, APP, SORL1, TSPOAP1, KLF16, RTTN, CELF5, SPATA2L, YBX2, SCO1, CSRNP2, ZNF559-ZNF177, SPRY3, LMAN1L, ZNF57, SBF1, ARNT2, CCNF, RTBDN, AP2A1, CRYM, SV2B, KCND1, TBC1D30, DMXL2, NALF1, ZC3H7A, ATXN7L3B, H4C16, B4GALNT1, TMEM143, PRRT2, AKAP1, GINS1, DLG3, VAC14, EIF1AD, BORCS5, CLMP
Column: elife-70779-fig8-data2.xlsx-Raw_enrichment_results-Unnamed_614
Caption: of the adjusted p-value of each term. See also Figure 8—source data 1 and **Figure 8—source data 2**  Enrichment results of the genes in the consensus module (colored ‘turquoise’)

Genes (273): SLC25A41, RBM12, GRIPAP1, CARS1, RNF6, REM2, ADPRM, TTC9B, PRR4, DUS1L, SCAMP5, CLCN7, AMN1, USP5, GPATCH1, KCNC2, EGR2, B3GAT1, TRIM72, NOS1, NEDD4L, ZNF681, NOP56, FBXL19, FAM174B, CACNB3, MAPK8IP1, GNAO1, COPB1, BEX5, TEDC2, VCPKMT, FAM219B, TBCD, PDCD11, GPRASP1, ASB7, NMRK2, LRFN5, HEATR3, MEGF8, CACNG7, RNF208, CACNA1A, DSN1, YEATS4, SNAPC2, QTGAL, ADCY9, ARMCX1, DDX28, ZNF470, OCRL, NHSL2, EIF1AX, NPHS1, TRHDE, STIM1, SUGT1, MINK1, CHRNA7, TTPAL, ZNF821, ATG13, SCAF1, MICU1, SPIRE2, CDC25B, ZNF365, BTBD2, HSD11B1L, KRT222, MAP2K5, VSTM2L, TMOD2, EML1, WFDC2, TUNAR, KLHL26, ZFY, BSCL2, FRAT2, BECN1, TLE6, FRY, PKNOX1, GRAMD1B, RSL1D1, PPP1R3E, PTPRA, GNB1L, ENDOV, DPYSL4, NDFIP2, TVP23A, RMI2, SPPL3, ZNF66, MORN4, ASPHD2, CTIF, MGAT5B, SHISA9, MOCS3, GRIA3, PKP2, PTGES2, POU6F1, ZNF329, THYN1, R3HDM4, AURKA, PPP1R37, ZNF562, NUDT4, CNTN5, SEPTIN5, KCNG1, MDGA2, FAAP24, PARPBP, CDK17, MEX3B, C16orf95, PIP5K1C, UBE2G1, TBC1D30, HSD11B2, NTRK3, ELAC2, TBC1D10C, RAI2, SIRPA, ZNF574, IPO7, UBASH3B, KCNIP2, ARMC7, TIMM22, ANKRD29, NXPH3, XPOT, SLC22A17, ARHGAP20, TBCEL, SPOP, TCF20, KSR2, ZSWIM9, ZNF91, TIGD7, RHOV, ZFYVE1, FGF8, ZNF780A, HEXIM1, CKAP5, ZSWIM3, PABIR2, GDE1, CALY, ZDHHC22, ZNF382, RPP25, CCND2, AP1S2, CACNG8, FZR1, ESRP2, MEI1, CST6, XBP1, PSMD12, FARSA, CARMIL2, DOC2B, DNAAF9, RRM1, ZNF223, FBXL16, ZBTB45, MISP, WIF1, URB1, CDH7, JKAMP, SLC66A2, TRAF3, DUSP8, DNAJC28, CD276, RBM11, FAM156A, LRRC37A, HPRT1, SLC29A2, MOSPD1, KRT86, ZSCAN18, ADAT1, NUDT15, FBXO31, LRRC37B, MAP1A, ZNF441, ACYP1, TMPRSS9, RNF34, MARCHF9, HNRNPL, ZNF317, PARD6A, MTMR4, LIG3, KCTD13, GRIK1, SDR9C7, EEF2K, GLG1, TMEM35A, CENPV, KCNH6, CKMT1B, CHRNA4, WSB2, ITPKA, UTP14A, PTGR3, VAPA, IRS2, ALKBH6, RTL8C, GOT2, SYNGR4, STAC2, MEIOB, TIGD3, TMEM191C, AFG3L2, CCDC88C, UTP4, RAD51, RPS6KA4, SF3B2, WFDC1, RPAP1, H2AJ, SPAG4, NEURL4, PNMA3, ACLY, PRRT2, CABLES2, PLD3, DLG4, ABCC1, NANP, CREBL2, SV2B, IGSF22, ATP8A2, ZNF829, PDHA1, BABAM1, ATF5, AP1B1, CFAP20, VPS11, CSNK1G2, SHANK3, LIG4, SPRN, C17orf100
Column: elife-70779-fig8-data2.xlsx-Raw_enrichment_results-Unnamed_615
Caption: of the adjusted p-value of each term. See also Figure 8—source data 1 and **Figure 8—source data 2**  Enrichment results of the genes in the consensus module (colored ‘turquoise’)

Genes (279): GEMIN4, TM2D3, CDKN1B, KDM2B, SERINC3, CDR2, ST8SIA2, CDKL1, FNDC3A, AMN, LYSMD4, OSBPL8, ARHGEF7, FBXO31, ZNF726, KSR2, ZNF563, YBX2, GLCE, CABYR, CTR9, SNN, CNKSR2, BAIAP2, SLC25A23, CLEC16A, CLUL1, MANSC1, DEGS2, C17orf107, ZNF473, CDC25B, MAP2K4, CKAP5, DDX3Y, MESP1, ZNF235, ZNF430, ZNRF1, MAPK8IP3, SMIM10L2A, RBM12, JHY, LRP3, PLA2G15, COX10, RRP12, ZNF385C, IRS2, SCAMP5, THAP11, DEDD2, PITPNM1, PABIR2, JPH3, LZTS3, KCNG2, CSNK1D, ZNF540, GRIP1, PDXK, KL, C14orf132, SIX4, ZNF570, TAOK3, ATP9A, SYNJ1, FGD1, TCF25, CTSA, NT5DC3, TLE5, BICD1, ZNF382, GCHFR, ARMCX3, MIS18A, CEP126, ZNF529, CCDC47, RTL5, PRMT1, TNK1, RPAP1, FANCM, CTSD, CDH8, JPT1, SPNS2, RBBP7, FBXL20, NKPD1, NIP7, C12orf43, SPRN, RAD23A, ABR, TTC9C, KAT7, LTBP4, SLITRK1, NPAS4, TECTA, RRP7A, RTL8B, LILRB5, KCNG1, ACOT4, FMNL1, DLGAP4, EGR2, KISS1R, PACS1, KCNQ2, SIK2, RRM1, CSTF1, MRTFB, WIF1, GNS, KRT81, FBXO22, ARSG, GTPBP3, RASL10A, CHRM5, ZCCHC3, GPR19, PEG3, GID8, FERRY3, RBM23, ATOH7, NRXN2, JSRP1, CCKBR, GNRH2, ENO2, CHP1, NPM3, PHLDB3, SLC32A1, PNMA6A, TFE3, CYTH2, KCNC2, SLC25A45, SCN3B, HAP1, ATP6V0C, IRF2BPL, TOX3, SLC22A17, MEAK7, NAPG, AP1G2, PPM1E, ATP6V0D1, RHOT1, DGKZ, INSYN1, STRC, NEFH, RPP25, ARMCX1, MN1, IQSEC3, UTP14A, GSPT1, GPI, ZNF843, GNB1L, RPH3AL, PTGES3L, TRIM37, STX1B, PLPPR3, MYBBP1A, DOK6, SLC5A3, DNM1, APAF1, RND1, RFC5, STIM1, TJP3, PTPRA, WBP11, FLCN, CDIPT, NRIP1, TAC3, GNG13, PARD6A, ZNF675, ZNF562, CNMD, KCNMB4, PI4K2A, ACTR5, PPIP5K1, REXO5, CALCA, RBFA, TRIP11, GDE1, SYNGR4, CACNG8, STK26, PTPN5, CSTPP1, XKR7, MLLT1, ZNF324B, ARVCF, RTL8C, CSNK2A2, VPS39, CRTAM, DOC2A, OR2C1, TK1, SMARCA1, GPRASP1, MFSD12, UBE2L3, CORO7, MRPL42, PLCXD1, CDK8, DPAGT1, SCML2, ZNF544, GNG7, CTXN1, LEO1, SLC12A5, DYM, ASGR1, STK32C, TMEM63C, KIF21A, CEP76, BTBD2, ZBTB7A, AP3D1, SYNGR3, LPIN2, ESRP2, GRP, NPIPA9, GLG1, RINL, PLD3, NUDT21, ACAD8, DNAAF2, MAP3K10, CCDC120, VAT1L, SLC4A8, CYSRT1, CRTC1, MCU, NOP56, PIN1, RAD51D, MAP7D2, RNF6, LRRC37A2, CALHM1, ZSWIM4, EFL1, CYP27B1, CYP2E1, GPRASP2, AP5S1, ARMH3
Column: elife-70779-fig8-data2.xlsx-Raw_enrichment_results-Unnamed_616
Caption: of the adjusted p-value of each term. See also Figure 8—source data 1 and **Figure 8—source data 2**  Enrichment results of the genes in the consensus module (colored ‘turquoise’)

Genes (278): LINGO3, RPGRIP1L, RAD51AP1, ZNF584, URB1, CPEB1, KCTD13, MAP3K14, LBHD2, KCNIP2, KLC2, NBEA, RHOV, AP1B1, SUDS3, ATCAY, AZU1, PHF20, TLCD3B, ZFYVE27, GDPD1, ZNRF1, DNAAF9, ACTR5, ZNF174, TP53TG3D, STRC, ZFP1, KIF3B, ATP1A3, ERC1, GPRASP2, PCDH8, MAP1S, ARMCX2, KLHDC2, CHRM4, GOLGA2, ZNF554, JPH4, PANK2, EIF4G2, SLC66A2, ATP9A, WDR45, TUBB3, PLA2G15, PTPRA, RHBDL3, GSK3A, LRRC28, KLHL34, ZNF382, RAB26, GNAL, PACSIN2, STOML1, NRBF2, ADCYAP1, ARMCX3, METTL1, CREBL2, OCRL, HSPA8, CDKN1B, SCAMP5, YBX2, GPRASP3, THOC5, NEURL1, SYCE1, ELAVL1, RTF1, REPS2, TMEM266, SCYL1, TMSB4Y, SNX32, NRSN2, YEATS4, HBE1, FBXO22, EDC4, WSB2, SLC9A6, DNAJA3, CACNA1H, MESP2, TRHDE, ANKS1B, SIPA1L3, NEURL4, TM2D3, ECD, DIRAS1, NDRG3, ACY3, RHOF, MAGED2, TNPO2, DCT, PGS1, GRIN2D, ANKRD24, MC1R, ZDHHC13, CDH24, DPF1, THAP11, DNAAF2, ZNF681, SORL1, PKIG, USP10, XBP1, GATD3, FAM174B, WNT3, AP5S1, FXYD7, ZNF233, LDAF1, EEF1A2, CLSTN3, ZNF668, ZNF521, SULF2, RASGRP2, NAB2, CDK8, NTN4, CYP2E1, LIAT1, WASF3, FDXACB1, KRT8, ALOX15, LRRC4B, HSP90B1, CBARP, SPTBN4, PPFIA2, NGB, NOB1, EXOSC1, SMIM10L2A, HS3ST2, SLC2A13, APBB1, ADNP2, THUMPD1, SHROOM2, TUBB4A, KLHDC4, DDX21, SHFL, GINS3, PWWP2B, GSG1, C19orf12, SNN, ATL1, OGFOD1, TRIM37, RTTN, ZNF286A, SLC7A6, LMTK3, PIN1, ZNF324, HPS6, PMEPA1, USP25, PELI3, ACP2, RILP, ZFP64, CHRNA4, ACVR1B, STK26, BEGAIN, SH3KBP1, PGAP3, DNM1L, AFF2, EIF1AX, CIPC, RUNDC1, SLC12A5, GPI, ZNF575, RFC5, TXNDC11, FOXK2, COG1, FAHD1, C11orf58, PVALEF, CITED1, GFOD2, TBC1D30, AKAIN1, VN1R1, NLE1, PHLDA2, TIMM22, SHISA9, CKMT1A, BIRC2, PARN, AVP, ZNF585A, RERG, HS6ST2, ITGA3, RTL8C, ARHGAP44, CPT1C, PNMA6F, ARHGDIG, MED9, PITPNM3, ACLY, TEX29, PALM3, JPH3, GH1, EVPL, JHY, MAGIX, SYT1, MBOAT7, FKBP11, AP1G2, LRRC49, RNF152, PPP1R16B, ZNF410, MYO5B, GLB1L3, DNAJC28, NLGN2, ARHGEF7, TMEM223, SLC38A6, CELF5, CDADC1, NRGN, ATP6V0A1, CAMKK2, ZNF74, NLRP2, NACC1, LRFN1, MAPK6, NMRK2, CDYL2, CHAF1B, FLYWCH1, ZNF714, TTC9B, KCNMB4, CHGA, ZNF106, BEAN1, MYBBP1A, VPS39, YPEL1, SIAE, PGBD4, GSKIP, SEH1L, HOMER3, C2CD2L, ARVCF, PSPN, EXOC3L2, TUBB4B
Column: elife-70779-fig8-data2.xlsx-Raw_enrichment_results-Unnamed_617
Caption: of the adjusted p-value of each term. See also Figure 8—source data 1 and **Figure 8—source data 2**  Enrichment results of the genes in the consensus module (colored ‘turquoise’)

Genes (271): PPRC1, EIF5, KIAA0513, UBOX5, UBASH3B, VAT1L, SOX1, SIM2, RNF34, PDGFD, SYT3, TRIB3, LDAF1, RBFA, WNT5B, SLC7A6, GPR12, APC2, ELAC2, PTPRR, LYSMD4, HCCS, PPFIA2, SFRP5, ZNF597, NPIPA2, HS6ST2, LRRK2, TTLL12, ADISSP, ZNF385C, ZNF875, WNT10B, GNG7, TRUB2, TANGO2, WASF3, CNKSR2, TSHZ3, TRIM3, ALOX15, TAOK3, PRMT7, DNMT3B, NIN, GPR19, GRIN2B, CMTM1, TNFSF9, KCNN1, VAT1, FTO, TAF4B, SCN4A, NXPH4, CRK, HSPA8, KCNJ14, NLGN4Y, CRHR1, WIF1, BORCS8, CYP24A1, VSTM2L, STN1, TUBB3, SMIM10L2A, TSPAN19, USP51, ULK3, ERCC2, NHS, GAL, PPP1R3E, RIC8A, CDH22, AIRE, RNF24, RNF157, EEF2, PPP1R16B, GPC3, EIF1AX, HAUS2, GART, FAM161B, KREMEN2, IFNAR1, LRRC57, MGRN1, GLB1L2, GALNT18, NRGN, PABPC1L2B, CTU2, AP2B1, BLTP3B, MADD, DZIP1, ZNF48, UPK1A, C11orf68, GP6, NELL1, ADGRL1, KLHDC2, CHRM1, KPNA3, TMEM266, PPP1R3F, NDUFA9, MYRFL, TTC19, RAB40B, HOMER2, PANK2, ADAT1, COASY, CCNP, ZNF493, CERS3, FBXO22, EXOSC6, ARMH3, CARS1, KREMEN1, FADS6, RNMT, KCNB1, NIPSNAP1, LENG9, PTPRT, SULT4A1, MAB21L1, PPM1H, TCEAL1, VRK1, PARN, PGAP6, CDC50B, KCNQ2, TMEM185A, NLGN2, VPS18, CBLN2, KRT18, STMN3, DLGAP4, TNFRSF11A, SPHK2, FSCN2, VPS35, NSMF, CRYM, EIF2S3, DNAJC9, ZNF132, C2CD4C, ZW10, GNAZ, B3GNT4, SRRM4, LOC122526780, EARS2, AMBRA1, ZNF180, ARHGAP36, POLR2A, CNIH2, THAP11, APP, ADAMTS10, VAPB, ZNF829, LTBP4, SAMD14, AP2A1, ZBTB45, VPS53, MSL1, TNK1, BEX5, NEFH, CDKL1, TAMALIN, EPB41L3, NUP93, NDRG4, GSPT1, CARMIL3, SELENOV, ATP2B3, FZR1, MOAP1, ARHGDIG, RPA1, PTPRO, CHMP1B, ZNF57, HINFP, KIFBP, PKP2, SCARF2, SNX32, FHIP1B, DOC2A, THAP10, CATSPERG, ZNF726, PSMD11, CLMP, ATXN7L3B, MEIS2, RAI1, ZNF574, IRGQ, SYCE1, GDPGP1, RTBDN, TPSB2, LRRTM3, ITPKA, TXNDC11, RPRML, IER2, PRSS8, KCNK15, NMRK2, FSD1, DIRAS1, MAGIX, YPEL2, DLK1, BEX1, KLHL1, WDR76, TMEM63C, TXNRD1, NCR3LG1, LDOC1, SYNGR3, PDK2, PEAK1, CIC, AHSA1, FAM234B, PKNOX2, AMDHD1, TIMP2, CENPN, MCF2, INPP5A, THOP1, DDRGK1, DDX28, SLC25A23, SLC2A14, ICAM5, MED16, CASKIN1, MBD1, GLTPD2, DCLK1, EEF2K, WSB2, ZNF549, DPP3, MMS19, BCL2L10, MAP4K2, DPF1
Column: elife-70779-fig8-data2.xlsx-Raw_enrichment_results-Unnamed_618
Caption: of the adjusted p-value of each term. See also Figure 8—source data 1 and **Figure 8—source data 2**  Enrichment results of the genes in the consensus module (colored ‘turquoise’)

Genes (272): SENP3, KITLG, GGN, TMEM266, DBP, GRAMD1B, PNPLA5, EDC4, KLK5, NGB, ACTR5, PAFAH1B3, GNB5, PEAK1, GSG1, PTGIS, ZNF416, ATOH7, KCNB1, ZNF569, ANKRD27, TMSB15A, ABCB9, STK26, ZC3H7A, GSE1, ZBTB7A, USP12, EEF2K, HPS6, PNPLA7, ARL17A, SLC43A2, R3HDM2, ASB7, THOC5, PNMA6A, ANO5, UBFD1, CENPV, KDM2B, LTK, RDH13, DNAJC28, DIRAS1, HK1, PKMYT1, RIC8A, RTL1, TLCD3B, NR4A1, ABHD12B, FGF13, UBR7, PLK5, CNKSR2, ABCG4, POLR2A, UBE2I, SLC27A4, PTPRT, ZNF77, DLEU7, MED31, BICDL1, ZNF74, TSGA10IP, CLMP, ESRP2, EEF2, PRPSAP1, CA11, TCEAL1, THOP1, NPEPPS, ZNF519, RTL8B, TRHDE, SYP, ZDHHC24, ZNF235, SLITRK4, NOLC1, HLCS, SPRYD3, CACNA1A, EPN3, COQ6, KCNMB4, C11orf68, RAB11FIP3, KCTD2, MAST1, BTBD1, ORC6, GSK3A, TAOK3, CDH7, LRTM2, FASTKD5, OSBPL8, VCPKMT, GNAO1, PGAP6, PROSER3, BLCAP, LDOC1, SHISA9, SLC2A3, CBLN4, TRIM69, EEF1A2, CDT1, DHX40, STT3A, EID3, AP1B1, ARHGDIA, GPC3, ACTR6, CPNE6, PNCK, ARFIP2, CFAP119, SRSF6, SEL1L, SLC5A3, DDN, SLK, ADRA1D, DCUN1D2, ZNF208, TBCD, CDR2, USP27X, R3HDM4, LRRC37A3, RASL10B, RTN3, HAUS2, PRMT7, GLYR1, RAI2, TESMIN, SOHLH2, UBE2S, GALNT8, PDXDC1, CCNDBP1, SLC22A17, B3GAT1, ATL1, NUMBL, ATRN, NUDT4, CDC25B, ZCCHC3, CX3CL1, ASIC2, CAMTA2, KCNJ11, YWHAB, BCL11B, CNTN1, NCAN, TOM1L2, FRMPD4, CBX4, C2CD4C, AKAP8, TMEM200C, SIRT3, RCCD1, PI4KA, MLST8, SLC38A8, SUDS3, TRMT61A, DNAJC5, KLHL34, TOMM40, HIPK4, PDE4A, KIF21A, DBNDD1, MFSD12, CDKN1B, ATG13, DEF8, ZNF554, SHC2, MPPED1, CELF1, PLEKHA5, SMPD3, CSNK2A3, CRYM, ZNF585A, QPCTL, IDH3A, SLC35G6, SPINT2, JHY, CSNK2A1, MBD2, H4C16, RETREG3, B4GAT1, CCKBR, CA7, KCTD1, GOLGA7B, C17orf107, MPND, ADAMTS5, GRIA4, NBR1, C11orf71, TAB3, RNF24, PIN1, PABPC1L2A, PPP2R5B, NTHL1, NR2E3, CDYL2, RTN4RL1, FAM219B, MPPE1, DOK5, YEATS4, CHAC1, GOT2, GNAS, ELK3, SPIN3, SPRED1, PIK3R2, NETO1, ZNF324B, CAMSAP3, FDX2, CFAP410, GPR12, ZNF473, CA4, NECAB3, HS3ST3B1, MRPS16, STIM1, DPY19L2, BCR, CABP7, MTHFD1, VSTM2B, GLOD4, ANKRD2, CRB3, VAT1L, SAMD14, DCAF11, MBNL2, COASY, CIT, EID2B, AARS1, ADGRA1, PRSS36, DCLK1, IFT38, RAPGEFL1, MZT1
Column: elife-70779-fig8-data2.xlsx-Raw_enrichment_results-Unnamed_619
Caption: of the adjusted p-value of each term. See also Figure 8—source data 1 and **Figure 8—source data 2**  Enrichment results of the genes in the consensus module (colored ‘turquoise’)

Paper: PMC9005191 (part 63 of 167)
